Paper: PMC8806447
Gene lists read by software from the paper's tables and supplementary files (Rummagene). Names were converted to human gene symbols, whatever the organism studied; row order is not kept.

Column: KBIE_12_1943281.nxml--GENE
Caption: Significant DEGs between T0 and T3WT1CLEC1AAPOC3XGEYA1PRRT3P4HTMOR2B6CAPN8GLDCTCTEX1D1RNF215DIRAS1KCNQ4DEPDC4GRIK5GFAPSLC29A2NKAIN2HTR2AWFDC1ZMYND12PGA3KBTBD12ILDR2IFI27L1OPLAHIGSF21KCNA2TLR5VIPR2HIST1H1TSLC4A11MAKCDHR1PPP1R32GCKRFBXO40KCNH8DZIP1ARHGAP22NKX2-3PLA2R1SLC2A4OC4-APOAPOC2CRTAC1CHRNA2LAYNSMOC2FAM155AIFNGVPS9D1SLC35D3LRFN4ACKR4CYS1
Genes (56): ACKR4, APOC2, APOC3, ARHGAP22, CAPN8, CDHR1, CHRNA2, CLEC1A, CRTAC1, CYS1, DEPDC4, DIRAS1, DYNLT5, DZIP1, EYA1, FBXO40, GCKR, GFAP, GLDC, GRIK5, H1-6, HTR2A, IFI27L1, IFNG, IGSF21, ILDR2, KBTBD12, KCNA2, KCNH8, KCNQ4, LAYN, LRFN4, MAK, NALF1, NKAIN2, NKX2-3, OPLAH, OR2B6, P4HTM, PGA3, PLA2R1, PRRT3, RNF215, SAXO4, SLC29A2, SLC2A4, SLC35D3, SLC4A11, SMOC2, TLR5, VIPR2, VPS9D1, WFDC1, WT1, XG, ZMYND12
